Paper: PMC10806268 (part 108 of 167)
Source: Rummagene, which extracts columns of genes from supplementary tables. Genes are given as human symbols even where the study used another organism, and not in the table's order.

Column: mmc5.xlsx-h_all_v2022_1_Hs_symbols-Unnamed_397
Genes (482): ABHD12, ABL1, ACBD5, ADAM9, ADNP, AFG1L, AICDA, AJUBA, AK4, ALDH1A1, ALOX12, AMELX, AMIGO2, ANKRD27, ANO7, ANPEP, ANXA1, ANXA3, APEX1, APOA1, APOE, APOH, APP, AQP1, AQP6, AR, ARG2, ARHGAP22, ARRDC3, ATF6, ATL1, ATM, ATP13A2, ATP5ME, ATP6V0A2, ATXN7, AVPR1A, AVPR1B, BCL2, BCL2L2, BCL6, BIRC5, BLNK, BMP7, BTC, C3AR1, C9, CACNA2D2, CACNA2D3, CALM1, CAMK2D, CAMSAP3, CARM1, CASP3, CASR, CAV1, CAV3, CBLB, CC2D2A, CCDC39, CCL24, CCL28, CD177, CD2, CDHR5, CDK11A, CDY1, CEACAM1, CELSR1, CFLAR, CHD6, CHMP7, CHRNA9, CKMT1A, CLCF1, CLDN22, CLRN1, CNEP1R1, CNOT7, COPB2, COPS7A, COTL1, CPTP, CRB3, CUL9, CXCL12, CYB5B, CYFIP1, CYP26B1, DAZ2, DCHS1, DCUN1D4, DNAAF2, DNAAF3, DNAJA4, DNAL1, DRAXIN, DRC1, DUOXA1, EBF3, ECSCR, EHD4, EIF2B5, EIF5B, ELFN1, ELL2, ELL3, EMILIN2, ENPP1, ERCC3, EREG, ESS2, EXOSC10, EZH2, F2RL3, F3, FANCG, FANCM, FBXO5, FBXW7, FFAR4, FIS1, FNTB, FOLR1, FOXJ3, FOXO3, FSHB, FZD4, GAB1, GABRB3, GABRQ, GAD1, GAP43, GAST, GATA3, GCAT, GCNT1, GCSAM, GFI1, GFRA1, GMFB, GNAZ, GNG10, GOLPH3L, GPC4, GPR3, GPR68, GPRC5A, GRIA4, GRIK3, GRIN2C, GTF2H2, GTPBP4, H3C11, HAS2, HAS3, HDAC7, HDAC8, HEXA, HFE, HGS, HLA-DMB, HLA-DRB5, HNF4A, HOXC6, HOXD11, HPGD, HS3ST2, HSP90AA1, HSP90AB1, HSPA1A, ID2, IFNA1, IFNA4, IFNG, IFNL1, IFT140, IHH, IKBKG, IL12B, IL2, IL6, IL6ST, INCENP, INPP5B, INSL3, IP6K1, ITGA2, ITGAE, ITGB1, ITPR2, JAK2, JAK3, JUN, KCNE5, KCNJ14, KCNN2, KCNN4, KDM1A, KIDINS220, KIF24, KLC4, KLF9, KLHL15, KLHL22, KLRC2, KNSTRN, KNTC1, KREMEN1, KRT33B, KRTAP5-3, LARGE1, LHX3, LIF, LIMCH1, LIMK2, LIPA, LOXL2, LPXN, LRP5, LRRC32, LTBP2, M6PR, MAEL, MAGEA3, MAP1B, MAP1LC3B, MAP2K7, MAP3K14, MARCKS, MBTPS2, MCF2L, MCM7, METTL14, MFGE8, MICB, MINAR1, MKNK2, MLYCD, MMD, MMP14, MRPL4, MSH2, MSRB2, MTOR, MUL1, MYBPC2, MYH3, MYO16, MYO1B, NAIP, NCF2, NCOA6, NDEL1, NDRG3, NEUROG3, NFE2L2, NKX6-1, NLGN1, NLGN2, NME4, NODAL, NPTN, NR2C1, NRG1, NRP2, NT5C3A, NTRK1, NTRK2, NUGGC, NUP133, NUP160, OPRM1, OR10D3, OR4F15, OR4F21, OR51B2, OR52E1, OR52P1, OR5B3, OR7A17, OTP, OVGP1, P2RY1, PABPC1, PADI4, PAFAH1B1, PAK2, PALB2, PALS1, PCBP2, PCDHGB1, PDE8A, PDGFC, PDZK1, PFN1, PHEX, PI3, PID1, PIEZO2, PIK3C2A, PKLR, PLA2G3, PLA2G6, PLCG2, PLEC, PLXND1, POLE3, POMP, PPME1, PPP1R15A, PPP1R3C, PPP3CA, PRDM14, PRDM16, PRKAR2A, PRKCG, PRKDC, PSAP, PSMB6, PSMB8, PTAFR, PTCH1, PTGES, PTGIR, PTGR3, PTH, PTHLH, PTK2, PTPN2, PTPRO, QKI, RAB29, RAB38, RAB6B, RAC1, RAG2, RALB, RAP2B, RARB, RARG, RARS2, RAX, RB1, RBM24, RBMX, RBPMS2, RC3H2, RELA, REP15, RFC5, RGL4, RGPD2, RHNO1, RHOBTB2, RHOJ, RIPOR2, RNASEL, RNF135, RNF19A, RNF20, ROCK1, RPGRIP1L, RPL29, RPLP1, RPS27A, RRAD, RSAD2, SAMD4A, SCN1B, SDC1, SELENON, SEMA7A, SERPIND1, SETX, SFXN1, SGSM3, SH3GL2, SHH, SHROOM3, SIGLEC9, SIRT1, SIX1, SLC12A2, SLC28A2, SLC29A2, SLC71A1, SLCO1B3, SLIT2, SMAD7, SMARCC1, SMARCD1, SOCS2, SOCS6, SOD1, SOD3, SOX11, SP1, SPDEF, SPHK2, SPI1, SPINK1, SPIRE2, SPOCK3, SPRED3, SRF, SSTR4, ST3GAL5, STARD13, STC1, STC2, STIL, STK3, STRA8, SUMO4, SWAP70, TACO1, TAF3, TAF9B, TARDBP, TBC1D14, TBX21, TCF21, TELO2, TFAM, TGFB2, TGM2, TH, THADA, TIAM1, TIMM8B, TLN1, TMEM161A, TMEM175, TMEM25, TNF, TNFRSF1A, TNR, TOP2A, TOR1AIP1, TP63, TPR, TPRN, TPX2, TRAK1, TRIM34, TRIML1, TRPV6, TRRAP, TSC1, TSG101, TTI1, UBASH3B, UBR2, ULK1, UMOD, USP26, USP6NL, VAMP2, VAV1, VAV2, VCP, VEGFA, VIPAS39, VPS13A, VTCN1, WDR77, WNT10A, WNT2B, WNT3A, WNT5A, XPR1, ZAP70, ZBTB7A, ZC3H10, ZEB1, ZFTRAF1, ZNF281, ZNF584, ZNF621, ZSCAN21, ZWILCH

Column: mmc5.xlsx-h_all_v2022_1_Hs_symbols-Unnamed_398
Genes (482): ABCA5, ABCB11, ABCD3, ABL1, ACIN1, ACTB, ACTG1, ACTL6B, ACTN2, ACTR10, ACVR1, ACVR2A, ADAM17, ADAM2, ADGRB1, ADGRV1, AGTPBP1, AIPL1, AJUBA, AKAP17A, AKT1, AKTIP, ALS2, ANK3, ANO3, ANXA3, AP4M1, APEX1, APOA1, APOD, APOE, APP, APRT, AQP1, AQP11, AREG, ARF4, ARHGAP45, ARHGEF10, ARHGEF2, ASIC4, ATAD5, ATP10B, ATP5PF, ATP6V1F, BAHD1, BBS2, BCAR3, BCL2, BCL3, BHLHE22, BICD2, BIN1, BOD1, BOLA1, BRAF, BRD2, BRD4, BRSK2, C1QBP, C3, C5AR1, CALR, CAMTA1, CAPN7, CAPZA3, CARD8, CARTPT, CAV3, CBFA2T3, CCDC154, CCDC39, CCL2, CCL3, CCP110, CD83, CDC6, CDK5RAP3, CFLAR, CHP2, CHRAC1, CHST10, CLASP1, CLEC16A, CNTN5, COXFA4L2, CPSF2, CRACR2A, CRTC3, CSF1R, CUL3, CX3CL1, CXCL9, CYP4A22, DAOA, DDX24, DDX39B, DDX46, DICER1, DOCK7, DSTYK, DTNBP1, DYNC1LI1, E2F8, EEF2K, EHD3, EIF2S2, ENC1, ENPP2, EPB41L3, EPB41L5, EPC1, EPHB4, ERCC4, ESPL1, ETHE1, F2RL1, F7, FAAH, FAM111A, FBXO4, FEZF2, FGF16, FGFR1, FIG4, FIS1, FMOD, FNDC5, FNTB, FOXD2, FOXF1, FOXJ1, FOXO1, FOXP3, FPR2, FUCA1, FXN, FZD6, FZR1, GABPA, GABRD, GATA4, GGCX, GJA1, GNA11, GNB1, GNG11, GNG2, GOLGA6A, GPRASP3, GPX1, GRAMD4, GREM1, GRIA1, GRID1, GRIN2D, GRM1, GSKIP, H2AZ1, H2BC9, HAP1, HASPIN, HCK, HES1, HEXA, HEXB, HEY1, HEYL, HFE, HGF, HIF1A, HLA-DOA, HLA-E, HNMT, HNRNPAB, HOMER1, HOXC9, HOXD13, HS3ST1, HSD17B10, HSP90AA1, HSPA1B, HSPD1, HTR2A, HYAL2, HYAL3, ID4, IFNA14, IFNA2, IFNA5, IFT122, IGF2, IGFBP5, IGSF21, IKBKB, IL12RB1, IL2RA, IL33, IL7R, INHA, INHBA, INO80E, INPP5E, INS, INSL3, INSR, IST1, ITCH, ITGAL, ITGAM, ITGB1, ITGB3BP, ITLN1, ITPR3, JAG2, JAK3, JUP, KAT14, KCNE5, KCNG4, KCNJ15, KCNN3, KCNQ1, KDM1A, KLF13, KLHL17, KLK3, KLRC3, KNL1, KRT6A, KRTAP5-4, LACRT, LAT, LBP, LDLR, LILRA4, LLGL2, LMAN1, LRIT1, LRP3, M6PR, MACF1, MAF, MAGEA6, MAP2K1, MAPK8IP2, MAPRE3, MAS1, MCOLN1, MCOLN2, MCPH1, MEPE, METTL3, MFN2, MIF, MINK1, MLST8, MMD, MOAP1, MRPL46, MTM1, MTNR1B, MTOR, MYB, MYBPC3, MYH4, MYO3A, MZF1, NAB2, NCBP2, NCOA3, NCOA5, NCOR1, NDEL1, NDUFA1, NECAP1, NEGR1, NELL1, NF1, NFYB, NLRC5, NOLC1, NOTCH1, NPM1, NPR1, NR0B2, NR4A3, NRARP, NRP1, NTF3, NTN3, NTRK2, ODAD1, OLAH, OPN1MW, OR1D2, OR51E2, OR51G2, OR5B3, OR5H2, OR6Q1, OR7G2, OR9K2, OXCT2, OXSR1, P2RX3, PAFAH1B1, PAM, PAQR8, PARM1, PAX2, PCDHGA11, PCSK1, PDE6G, PDE9A, PEX11G, PFN2, PI4K2A, PIGG, PIK3C2B, PIK3CA, PIPOX, PIWIL2, PKM, PLA2G10, PLEKHA4, PLG, PLIN5, POLA2, POLK, PPP1R3D, PPP2R1A, PPP2R5A, PRDX1, PRKACB, PRKAG2, PRKAR2B, PRKCZ, PRNP, PROZ, PRSS57, PSMB9, PSTPIP1, PTCH1, PTEN, PTPN11, PTPN22, PURA, RAB3GAP1, RAF1, RAN, RAP1A, RAPGEF2, RARA, RARG, RASSF5, RBM11, RELN, RET, RGL2, RHBDF2, RHOBTB2, RILPL1, RNF121, RNF141, RNF186, RNF207, RORA, RPL34, RPLP0, RPTOR, RPUSD4, RUNX3, S100A8, SAR1B, SCN3B, SDC4, SECTM1, SEMA6A, SENP2, SERPINE1, SETD2, SETX, SHISA6, SHOX, SIK2, SIRT4, SIX3, SLC11A1, SLC12A3, SLC12A8, SLC28A1, SLC45A1, SLC7A11, SLC7A5, SLFN11, SLPI, SMAD2, SMAD3, SMARCB1, SMARCC2, SMARCD2, SNAP23, SNRNP40, SNX27, SPARCL1, SPINK1, SPINT1, SPP1, SRC, SRRM3, SST, STC1, STIM1, STK24, STMP1, STOX1, STYK1, SUN2, SYT13, SYT17, SYT4, SYT8, SYVN1, TAF4, TBX1, TEAD1, TFRC, TGFBR2, TGM3, TKT, TLR10, TMX2, TNFRSF1B, TOP2B, TP53, TPCN1, TPD52L1, TRA2A, TREML4, TRH, TRIM35, TSPYL2, TYRO3, U2AF1, UBA6, UBE2D4, ULK4, UNC119, UNC13B, UNG, UTP25, UTRN, UVRAG, VAPB, VASP, VAX2, VCAM1, VCP, VIM, VMP1, VPS13A, VPS4A, WAS, WDR35, WDTC1, WNT10B, WNT3, WNT3A, WT1, XCL2, ZBTB16, ZDHHC12, ZDHHC5, ZFPM2, ZFYVE19, ZMIZ2, ZNF346, ZNF423, ZNF852, ZNFX1, ZSCAN4

Column: mmc5.xlsx-h_all_v2022_1_Hs_symbols-Unnamed_399
Genes (482): ABCD4, ACACB, ACTA2, ACTB, ACTG1, ACTN2, ADAMTS9, AGO1, AKAP6, AKT1, ANO1, ANXA2, ANXA7, AP3B1, APAF1, APOH, ARFGAP2, ARHGAP18, ARHGAP26, ARHGAP35, ARID5B, ARL1, ARRDC4, ASAH2, ASGR1, ASIC2, ATAD1, ATF4, ATP11A, ATP5F1B, ATP5MGL, ATP6AP2, ATP6V1A, ATPAF1, AXL, AZU1, BDKRB2, BEND3, BEST4, BIRC2, BMS1, BRAF, BRD1, BRK1, BRSK1, C1QTNF12, CAMK2A, CAPRIN1, CARHSP1, CARMIL3, CAV1, CBX6, CC2D2A, CCL5, CCN1, CD4, CDC25A, CDC42EP4, CDC73, CDYL, CEMIP, CETN2, CFAP45, CHMP2A, CHORDC1, CLDN5, CLSPN, CMTR1, COA8, COX7A2L, CPNE1, CRB1, CUL5, CXCL9, CXCR3, CYBB, CYP4B1, DAAM2, DCHS1, DCUN1D1, DDIAS, DDN, DDX21, DLGAP5, DNAJB1, DYNLRB2, DYNLT4, EBF2, EDA2R, EFCAB7, EHBP1, EHD2, EIF1AY, EIF4ENIF1, ELOVL2, EMX1, ENPP1, ENPP3, EPB41L5, EPHB6, ERCC6, EXOC6B, F9, FABP1, FABP5, FBXO7, FDPS, FGFR3, FGFRL1, FMR1, FNDC5, FOLR2, FOXE1, FOXE3, FOXF2, FOXG1, FOXO3, FUCA1, FUT1, FYB1, FZD1, FZD3, FZD5, FZD7, GABRE, GAD2, GALR2, GAS7, GATA1, GBA1, GH1, GHRL, GLP1R, GMPR2, GNA12, GNGT1, GNRHR, GPR37L1, GPX4, GRAMD1B, GRID2, GRM2, H3C1, HABP4, HADHA, HAMP, HCLS1, HDAC2, HERC5, HEXB, HGF, HIKESHI, HILPDA, HLA-DOB, HLA-F, HMGA2, HNRNPD, HOXC10, HPN, HSF1, HSP90AB1, HSPA14, HSPA5, HTR2B, HTRA2, HYAL1, ICOSLG, IFNA13, IFNA4, IFNA6, IFT20, IGF1R, IGF2R, IL10, IL1A, IL1RAP, IL4, INHBA, INHBB, INPP5K, INSIG1, INSR, IP6K2, IRAK1, IRF2BP2, IRS2, ISCU, ISG15, ITGA10, ITGAM, ITGB2, JAG2, JARID2, JCAD, JUNB, JUP, KAT2B, KCNA5, KCNB2, KCNE4, KCNJ16, KCNK4, KCNN4, KCNQ2, KDM5C, KDR, KLF4, KLHL12, KLRD1, KLRK1, KNTC1, KRTAP5-10, LARP1, LBH, LCAT, LIN28A, LLGL1, LNPEP, LPGAT1, LPIN2, LRP10, LRP4, LRRTM3, LSM10, MACF1, MAD1L1, MAD2L1, MAFG, MAGOH, MAP1S, MAP2K2, MAP3K6, MAPKAP1, MAVS, MAX, MCOLN3, MCU, MED31, MRPS22, MSTN, MTTP, MYBPH, MYD88, MYH6, MYL7, MYRIP, NCDN, NCKAP1L, NCKAP5L, NCOR2, NDN, NDUFA13, NDUFA2, NEURL1, NEURL4, NF1, NF2, NHP2, NMI, NOCT, NPFF, NPNT, NPR2, NPY, NR4A2, NR4A3, NRG1, NTF4, NTRK3, NUMA1, NUMB, OR10X1, OR12D2, OR1F1, OR4K5, OR4Q3, OR51E2, OR6C76, OR7G3, OR9K2, ORAI1, P2RX4, PAFAH1B2, PAIP2, PAK1, PALLD, PAPPA, PARN, PARP9, PARPBP, PAX6, PCDHGA10, PCK1, PDCL, PEAR1, PELI3, PELP1, PGAP3, PGM2, PHF2, PHLDB2, PI4K2B, PIK3C2G, PIK3R1, PIK3R5, PIRT, PITHD1, PLA2G1B, PLA2G2D, PLCG1, PLK1, PLXDC1, POFUT3, PPIL2, PPM1F, PPP1R10, PPP1R9B, PPT1, PRKCD, PRKCE, PRKCZ, PROC, PRODH, PRRX1, PSMB10, PTEN, PTGER3, PTPN1, RAB11A, RAB18, RAB39B, RAB4B, RAD54L2, RAET1G, RALGDS, RANGRF, RAP1B, RAPGEF1, RARA, RBKS, RBM11, RBM4B, RBP4, RELB, RGN, RHOA, RIC1, RIMBP3, RNF4, ROCK1, RPS14, RPS2, RPS3, RPTOR, RRAGC, RSPO2, RTRAF, SARM1, SBF2, SCO2, SCRIB, SDC4, SDCBP, SEMA3F, SET, SETMAR, SEZ6L2, SGTA, SGTB, SHOX2, SIRT2, SKA2, SKI, SKP2, SLC12A4, SLC25A45, SLC26A6, SLC30A10, SLC39A10, SLC44A1, SLC6A17, SLC7A11, SLC9A7, SMAD3, SMAD4, SMARCD1, SMARCD3, SMPD1, SMPD3, SMR3A, SMUG1, SNAP29, SNAPIN, SNX9, SPC25, SPOPL, SPP1, SPTA1, SPTLC3, SRC, SRD5A1, SRPX, SRR, ST8SIA2, ST8SIA5, STAT1, STAT6, STAU2, STING1, STXBP1, SUMF1, SYDE2, SYK, SYNE2, SYNGAP1, SZT2, TAL1, TAOK3, TARM1, TBC1D9, TBX2, TBXAS1, TCF7L2, TDRD7, TEAD4, TENT4B, TFPI2, TGFBR2, TGM2, TGM4, THBS1, TK2, TLR9, TMED3, TMEM102, TMEM108, TMEM9, TP53, TPM1, TPM3, TPR, TRAF2, TREM2, TRIB3, TRIM56, TRIO, TRIP11, TUBB2B, TWIST1, TXK, UBA3, UBE2I, UBE2K, UBXN1, USP33, USP44, UTP4, VAPA, VASP, VAV1, VCP, VEGFA, VIP, VPS53, WDR1, WDR19, WFS1, WNT5A, WWC1, XBP1, XRCC2, ZC3H12A, ZC3HC1, ZC4H2, ZDHHC18, ZNF43, ZNF609, ZNF660, ZNF718, ZNFX1, ZRSR2, ZW10

Column: mmc5.xlsx-h_all_v2022_1_Hs_symbols-Unnamed_400
Genes (483): A1CF, ABCA4, ABCA5, ABRAXAS1, ACER3, ACTB, ACTN4, ADAMTS4, ADAMTS9, ADTRP, AKAP8L, ALDOA, AMPH, ANAPC5, ANGPTL4, ANXA2, ANXA4, ANXA7, APAF1, APOA1, APOA2, APP, AQP3, ARC, ARG1, ARHGAP31, ARK2C, ASGR2, ASIC1, ASS1, ATG5, ATP5F1C, ATP5F1D, ATRN, AURKB, BAMBI, BBS4, BCL6B, BCL7A, BIRC6, BLOC1S5, BPNT2, BRD1, BSCL2, CAAP1, CAMK2G, CAMK2N1, CAPG, CAPN1, CASP3, CAV3, CBL, CBX5, CCL19, CCL8, CCNB3, CCNT2, CCP110, CCR2, CD14, CD248, CD27, CD2AP, CD4, CD74, CD84, CD93, CDC25C, CDC42, CDC42BPA, CDCA8, CDK15, CDK19, CDK5, CDK5R1, CDKAL1, CECR2, CELF4, CHMP4C, CHMP7, CHRD, CHRNA9, CLDN12, COMMD9, COX19, CPSF3, CREB3L2, CRTC3, CSNK1G1, CSRP3, CTNNBL1, CUL3, CUX2, CWC15, CXCL12, CYP4F12, DAZAP2, DCAF17, DCLK1, DDR2, DEFB109B, DKK1, DKKL1, DNAJB2, DOC2B, DPH3, DYNLRB1, EFL1, EIF2B4, ELMOD3, ELP1, EMX2, EPRS1, ERBIN, ERG, ERH, F10, FABP2, FAIM2, FBP1, FBXL20, FBXO7, FETUB, FGGY, FIGNL1, FLNA, FMN1, FN1, FOLR1, FOXA1, FOXC1, FOXC2, FOXK2, FUS, FUT2, FYN, FZD8, G6PD, GABRG1, GABRQ, GATA3, GBA1, GBP1, GDF2, GEN1, GFER, GH2, GLUD1, GNA15, GNGT2, GOLGA2, GOT1, GPAM, GPC5, GPN3, GPR15LG, GPR55, GRB7, GRHL3, GRID2, GRIN3A, GRIP1, GRIP2, GRM3, GTF2I, GYG1, H3Y2, HADHB, HCFC1, HDAC3, HDAC7, HEXA, HHEX, HLA-DPA1, HLA-DRB1, HLA-G, HNF1B, HNRNPL, HOXC11, HPD, HRAS, HRH4, HSF1, HSPA8, HTR1B, HTR5A, HTRA2, HYAL2, HYOU1, IFNA5, IFNA7, IGF1, IGFBP1, IL12A, IL15, IL19, IL1B, IL21R, IL5, IL6, INHBB, INSR, INSRR, IQGAP1, IRF3, ISYNA1, ITGA8, ITGAV, KCNB1, KCNE4, KCNK1, KCNK5, KCNQ1, KCNQ3, KDM5D, KIF13B, KIFAP3, KIFC2, KIR3DL2, KLRC4, KMT2A, KRT18, LDB2, LDLR, LGR5, LGR6, LILRA5, LIN7C, LINGO4, LMNA, LOXL4, LPAR3, LRP5, LRRTM2, MAGEA1, MAGOH, MAN1A1, MAP1A, MAP1LC3B, MAP1S, MAP3K13, MAP3K7, MAPK8, MARK4, MARVELD3, MBP, MESP1, METTL4, MIA3, MLST8, MMGT1, MOB1B, MORC3, MOSPD3, MRPS7, MT3, MTCH2, MTOR, MYH7, MYH8, MYO18A, MYO1E, MYT1L, NAT10, NCK1, NCKAP5, NDFIP2, NDUFA3, NECTIN3, NEIL2, NEURL1, NEUROD2, NF2, NFKB1, NGEF, NHERF1, NHLRC2, NLRC5, NLRP12, NNT, NOD2, NOTCH2, NPTXR, NR1H4, NTNG2, NTRK1, ODF2, OLFM2, OR12D1, OR2C1, OR2H2, OR4C46, OR4M1, OR4P4, OR4Q3, OR7A10, OR8D2, ORAI1, ORC6, OVOL2, P2RX7, PAFAH1B3, PARP11, PCBP3, PCDHGA9, PCK2, PCSK5, PDCD1LG2, PDX1, PER1, PGM3, PI4KB, PIK3C3, PIK3CA, PIK3R4, PINK1, PKMYT1, PKN1, PLA2G4A, PLXDC2, PODXL, POLA1, PON1, PPARG, PPP3CB, PRDX5, PRKD2, PRKN, PTAFR, PTK2B, PTK6, PTN, PTPN11, QRFPR, RAB44, RAD17, RANGAP1, RAP1GAP2, RARG, RASD2, RBM10, RBM3, RBPJ, RCN1, REM1, RFK, RGS7BP, RHOBTB1, RHOG, RHOQ, RIGI, RIMBP2, RIPOR1, RNF6, ROS1, RPL11, RPS26, RPS28, RRP1B, RYR1, SASH1, SCAP, SCFD1, SCRIB, SEH1L, SELENOS, SEMA3E, SEMA7A, SEMG1, SEPHS2, SERPINA5, SERPINB3, SETMAR, SETX, SH3PXD2A, SHANK1, SHANK3, SHMT2, SHROOM2, SIGLEC15, SIPA1L3, SLC1A1, SLC22A24, SLC27A1, SLC30A10, SLC39A7, SLC44A3, SLC4A10, SLC4A4, SLC60A2, SLC7A5, SLC9A4, SMAD7, SMARCD2, SMARCE1, SMC5, SMCHD1, SNCA, SNX1, SNX13, SORBS2, SOX17, SPHK2, SPRTN, SPTAN1, SRD5A1, SRD5A2, SRF, ST6GALNAC6, STAT5A, STX1A, SUCNR1, SUFU, SUMO1, SYK, TAF5L, TAS2R4, TCP1, TEAD3, TENT4B, TEX15, TGFBRAP1, TGM3, TGM5, TH, TLR7, TMBIM6, TMIGD3, TNFRSF10B, TNIK, TNN, TNRC6B, TNS2, TOP3A, TPBG, TPR, TRAF1, TRAF6, TRIB3, TRIM28, TRIML1, TRPC1, TRPC4, TRPC5, TSPO, TTC7A, TTK, TUBGCP5, TWF1, TYRO3, UBASH3B, UBR5, UBXN1, USP13, USP4, USP47, UXT, VAMP3, VARS2, VASH2, VAV2, VCAM1, VDAC1, VEGFA, VPS18, VPS37A, VSX1, WAS, WDR93, WNT1, WNT10B, WNT11, WNT4, XDH, YES1, YPEL5, YWHAB, YY1, ZBED1, ZBTB8A, ZFYVE26, ZNF454, ZNF76

Column: mmc5.xlsx-h_all_v2022_1_Hs_symbols-Unnamed_401
Genes (479): ACER3, ACHE, ACOD1, ACTA1, ACTA2, ADAMTSL3, ADCK2, ADGRG3, ADTRP, AFF4, AGO2, AKR7A3, AKT2, ALDH2, ALK, ANAPC7, ANXA6, AOC2, AP4E1, APAF1, APOA4, APOE, AR, ARG2, ATF6, ATM, ATP6V0C, ATP8B1, ATP9B, ATXN1L, AVPR1B, BAAT, BBS1, BCL2, BCL3, BCR, BECN1, BID, BIRC3, BLM, BLVRA, BMI1, BOD1L1, BPTF, BRAF, BRSK1, BTG1, C3AR1, CACNA2D4, CALHM1, CALHM2, CALM2, CALR, CAMTA2, CAND2, CASC3, CASP1, CASP7, CASR, CAV1, CBFB, CBX7, CCDC134, CCL21, CCND1, CCT3, CD276, CD28, CD2AP, CD36, CD4, CD83, CD8B, CDC14B, CDK1, CEP97, CHMP1A, CHMP4C, CIAO2B, CIRSR, CLDN10, CLEC5A, CNPPD1, CNTNAP2, COBL, COP1, COQ8A, COXFA4, CPA6, CRK, CRPPA, CTR9, CUL2, CYP4V2, DAZ4, DBNDD2, DCAF1, DDX47, DENND5A, DGKZ, DHH, DHX33, DIXDC1, DLG5, DLL4, DNAJB11, DNAJC13, DND1, DPP9, DYSF, EDC4, EGFL7, EIF2B3, ELOVL1, EN1, EPAS1, EPB41L5, EPS8L3, ERBB2, F11, FASLG, FBXL19, FBXO7, FCN3, FGFR2, FMR1, FN1, FOS, FOXD1, FOXM1, FOXP3, FPGS, FRZB, FUT3, FXN, FYN, FZD1, FZD9, GABBR1, GABRG2, GATA2, GATA4, GCH1, GDF15, GFI1, GHR, GHRHR, GINS4, GLP2R, GMPPB, GNA12, GNAI1, GOLIM4, GP1BA, GPD1, GPER1, GPR65, GPRC5C, GREM1, GRM4, GRN, H3-3B, HADH, HAP1, HCLS1, HDAC2, HES1, HEXB, HFE, HIF1A, HK3, HLA-DPB1, HMGCR, HNRNPAB, HOXD1, HPCA, HPGD, HSD17B7, HSP90AA1, HSPA1A, HTR2A, HTRA1, ID1, IFNA17, IFNA6, IFNA8, IFT38, IFT80, IGFBP2, IKBKB, IL12B, IL15, IL15RA, IL1R1, IL33R, IL6R, IMPA1, INCENP, INHBC, INPP5K, INTS3, IQSEC2, IRAG2, ISL1, ITGAX, JAML, KAT8, KCNK2, KCNQ2, KCNS1, KDM1A, KDM5A, KDR, KIAA0753, KIF13A, KIF16B, KIF21A, KIF3B, KIF5A, KIF5B, KIFC3, KIT, KLHL42, KRT19, KRT73, LAMP1, LARS1, LAT2, LBR, LCK, LEP, LILRA5, LMLN, LMNB1, LPCAT2, LPGAT1, LRRC26, LRRC47, LTBP3, LTBP4, MAD1L1, MAGEA2, MAOB, MAP1A, MAP1B, MAP1LC3A, MAPK8IP2, MAPK8IP3, MAPT, MARS1, MAST2, MBTPS1, MC4R, MCIDAS, METTL18, MFSD2A, MGARP, MKX, MLH3, MLST8, MLXIPL, MOG, MPDZ, MRPS28, MRTFA, MTMR2, MTRES1, MTRFR, MTRR, MTSS1, MUC1, MVB12A, MYH11, MYH8, MYL7, MYO10, N4BP3, NCCRP1, NCKAP1L, NCOA3, NEUROG3, NF1, NFIB, NIPBL, NKAP, NKX3-2, NLGN3, NLRP2B, NODAL, NOL9, NOSIP, NOTCH4, NR0B2, NRP1, NSD1, NT5C, NTRK2, NUMA1, OPHN1, OR11A1, OR2L8, OR3A1, OR4C15, OR4M1, OR51G1, P2RY1, P2RY4, PANX1, PCDHB13, PCDHGA7, PCDHGB1, PDE5A, PDGFRB, PDX1, PI15, PIK3CA, PIK3R1, PIK3R5, PINK1, PKHD1, PLA2G5, PLA2R1, PLPP3, PLXNA1, PLXNB2, PNISR, PNN, POLD1, PON3, PPP2CA, PPP2R3B, PPP3CA, PRKACG, PRKCI, PRKDC, PRSS22, PSMA5, PSMB3, PSMB6, PTGFRN, PTGS2, PTK7, PTPA, PTPN11, PTPN18, PTPRA, PTPRC, RAB6C, RAB9A, RAD51, RAN, RAP1A, RAP2B, RASSF7, RBM4, REST, RFLNB, RGL1, RGN, RILP, RND2, RNF152, RNF34, ROBO1, RPA1, RPL13A, RPL26, RYR2, S100A11, SARM1, SCFD1, SCGB1A1, SCIMP, SCRIB, SEC14L2, SEMA4A, SEMA6A, SEPHS1, SEPTIN7, SF1, SFRP1, SH3GLB1, SHMT2, SLA2, SLAMF8, SLC1A4, SLC22A14, SLC24A1, SLC25A4, SLC35C1, SLC39A4, SLC39A5, SLC4A10, SLC4A4, SLC6A16, SLC71A1, SLX9, SMARCA1, SMARCD3, SNCA, SNTA1, SNX19, SNX2, SPDYE8, SPI1, SPTB, SQSTM1, SRD5A2, SRI, STC1, STEEP1, STRBP, STX4, SYN3, SYNJ2BP, SYT10, SYT4, TAC4, TAFA5, TARDBP, TBC1D3F, TBL2, TBX1, TBX18, TBX21, TCF7L2, TDRD1, TEKT1, TERF1, TEX264, TF, TFAP4, TGM6, TIAM1, TLR8, TMEM179B, TMEM9, TMF1, TMOD4, TNS2, TP53, TRAF2, TREM2, TRIM32, TRPC6, TRRAP, TSPO, TTN, TULP1, TXN, UBASH3B, UFL1, USP33, VAMP8, VCL, VIL1, VPS51, WBP2, WDPCP, WNK1, WNT5A, WRAP73, WT1, WTAP, XBP1, XPR1, XRCC6, ZAP70, ZBP1, ZBTB7A, ZC3H13, ZCWPW1, ZFP36, ZIC1, ZNF445, ZNF549, ZNF706, ZNF775, ZNF91

Column: mmc5.xlsx-h_all_v2022_1_Hs_symbols-Unnamed_402
Genes (468): ABCB1, ABHD10, ABL1, ABL2, ACP1, ACVR1B, ADAM17, ADIPOQ, AIM2, AJUBA, AKAP4, AKR1B10, AKR1D1, ALDH3B1, ALG6, ALOX12, AMER2, AMFR, ANXA1, APC, APLP1, ARG2, ARHGAP1, ARHGAP10, ARHGEF7, ARID5B, ARL2BP, ARMC5, ASB1, ATL1, ATP1A2, ATP1B1, ATP2B4, ATP6V0D1, ATP6V0D2, ATP8A1, AURKA, BAD, BAG4, BAP1, BAX, BBS4, BCAR3, BCL11A, BCL2, BCL2L14, BCL2L2, BCL6, BECN1, BEX3, BID, BLVRB, BMP1, BNIP3, BOLA2, BRMS1, BRPF3, BSN, BUB1, CALCOCO1, CAPN3, CARD11, CASK, CAT, CBFA2T3, CBLN1, CBS, CBX5, CCK, CD53, CD74, CD80, CDC14A, CDC5L, CDK12, CDK5RAP1, CEP126, CHCHD10, CLDN8, CNOT6, COA3, COQ9, CORO6, CRIPTO, CSDE1, CUL4B, CXCL12, DAZ3, DDAH2, DENND5A, DGCR8, DGKE, DGKI, DIABLO, DIP2A, DIP2B, DLG4, DNAJC2, DNER, DNM3, DOCK8, DPYSL5, EIF2AK3, EIF2B2, EN2, EPGN, ERBB3, ERN1, ESRRB, EXOSC3, F12, F2RL3, FABP3, FABP9, FARP2, FBN3, FCHO1, FCHSD2, FGFR4, FHDC1, FLOT2, FLRT3, FMN1, FMO1, FOLR2, FOS, FOXC2, FOXD4, FOXE1, FOXR1, FSCN2, FUT4, FYN, FZD4, G6PC2, GABPA, GABRG3, GADD45B, GAP43, GATA6, GBP7, GDF9, GGNBP2, GIT1, GLIS2, GNA15, GNAI2, GP1BB, GPIHBP1, GPLD1, GPRC5C, GRIK1, GRK1, GRM2, GRM5, GTF3C4, H4C9, HACD3, HAUS8, HAVCR1, HAVCR2, HDAC1, HEXA, HEY2, HEYL, HFE, HGF, HIF1A, HK2, HLA-A, HLA-B, HLA-DQA1, HNF4A, HNRNPC, HNRNPU, HOXD3, HSD17B4, HSP90AB1, HSPA1A, HSPA1B, HTR2B, HYAL2, IDE, IFI27, IFNA10, IFNA4, IFNA7, IGF1R, IGF2, IGFBP3, IL12RB1, IL18, IL1B, IL2, IL22RA1, IL36B, IL6, IL6ST, IMPA2, INPPL1, INS, IREB2, ITGA1, ITGAM, ITGB1, JAG2, JPH3, KATNAL1, KCNAB2, KCNK3, KCNQ3, KCNS2, KCTD13, KIT, KLF10, KLK3, KRT31, LCK, LCMT1, LDOC1, LEF1, LGALS9, LRP1, LRP2, LRRN1, LSM5, LTF, MAGEA3, MAGEF1, MAP1LC3B2, MAP2, MAP2K4, MAP4K2, MAPK1, MAPK8IP2, MAPT, MCEMP1, MCL1, MDK, MED25, MFN2, MGST2, MIA2, MICAL3, MLLT6, MLST8, MNS1, MPL, MR1, MRPL37, MTCL1, MTMR6, MYB, MYH9, MYL1, NCF4, NCSTN, NDUFA5, NDUFAF1, NEDD9, NEURL1, NF1, NGF, NIPBL, NLGN3, NMT2, NOG, NOTCH1, NOTO, NPHS1, NR4A1, NR4A2, NRAS, NSD2, NSMCE2, NTRK3, NUPR1, OR10H3, OR10K2, OR11H2, OR3A2, OR52A1, OR52R1, ORC2, OSMR, OTOF, OTX2, OVOL2, OXR1, P2RX2, P2RY2, PANX1, PAPLN, PARP16, PARP9, PAX2, PCDHGA6, PCM1, PDE2A, PHF7, PI4K2A, PI4KB, PICALM, PIGA, PIGN, PIGS, PIK3CB, PIM3, PLA2G2A, PLP1, PLXNA2, PNPT1, POGZ, POLD2, POLN, POLR2D, POU4F1, PPIG, PPP1R3G, PPP1R9A, PPP3CB, PPT1, PRKAA1, PRKD1, PRL, PRLR, PRNP, PROM1, PRPH2, PRR7, PSMD7, PTF1A, PTPRE, RAB21, RAB3GAP1, RAB44, RAB8A, RAB9B, RABGEF1, RAD51C, RAP1GAP, RAP1GAP2, RAP1GDS1, RBBP4, RBM39, RBMX, RCVRN, RELA, RFWD3, RGPD5, RGS4, RHOA, RHOB, RNF113A, ROBO2, RP1L1, RPA2, RPL10L, RPL3L, RPS27L, RPS3, RPS6KA1, RPS6KA5, RRP1B, RSPH4A, RTN4IP1, RYR3, S100P, SASH1, SDK2, SEC13, SEMA5B, SF3B5, SFRP2, SGTA, SHC1, SHTN1, SIDT2, SIRT2, SKP2, SLC16A7, SLC1A1, SLC1A7, SLC30A6, SLC45A2, SLC46A3, SMARCA2, SMARCA4, SMARCE1, SNAPIN, SND1, SNIP1, SORL1, SPEM1, SPTBN1, SPX, SRC, SREBF1, SREK1IP1, STARD3NL, STRADA, STX19, STXBP1, SUDS3, SUMO1, TAB2, TARDBP, TBC1D10C, TBC1D9B, TCF7L1, TERF1, TFAP2B, TFDP1, TFIP11, TG, TGM7, TIE1, TMEM135, TMOD3, TNF, TNFRSF9, TPX2, TRAF3, TRAPPC2, TRIM11, TRIM17, TRIM55, TSC1, TST, TTLL12, TTYH2, TUBG1, TXN, TYROBP, UBE2G2, UCHL1, UCHL5, UCN, UFL1, VIL1, VN1R2, VPS18, VPS50, VRK1, VRK2, VSIR, WARS1, WASHC4, WNK4, WNT10B, WWTR1, XPO1, XRN2, YJEFN3, YY1, ZBTB16, ZC3H3, ZDHHC18, ZEB1, ZHX3, ZIC3, ZNF345, ZNF593, ZNF789, ZNF99, ZPR1, ZRANB1, ZRANB3

Column: mmc5.xlsx-h_all_v2022_1_Hs_symbols-Unnamed_403
Genes (470): AARS2, ABCB10, ABCF1, ABRAXAS1, ACADL, ACE2, ACTB, ACTL6B, ACTN2, ACTR6, ADAM21, AIFM2, ALDH8A1, ALKBH3, ALX3, ANLN, ANXA2, AP2A2, AP3D1, APC, APIP, APOC2, APOD, AQP12B, AQP4, ARF1, ARG1, ARHGAP1, ARHGAP28, ARL2BP, ARPIN, ASAH1, ASB3, ASB4, ATG5, ATP5F1E, ATP6V1C2, ATRN, ATXN10, AXIN1, BBS4, BCL9, BIN1, BLK, BMAL1, BOK, BRCA1, BRMS1, BTG2, BTK, C3, C5, CACNA2D3, CALM3, CAMSAP2, CAPN3, CASP4, CASQ1, CATSPER4, CAV3, CCRL2, CD22, CD27, CD28, CD81, CD86, CDC23, CDC42, CDK10, CDKL5, CDT1, CEACAM8, CFHR1, CGNL1, CLDN15, CLDN6, COL20A1, CPNE3, CSGALNACT2, CTDP1, CTTNBP2NL, CUL3, CUL4A, CX3CL1, CXCL8, CYTH4, D2HGDH, DAZ2, DBNL, DCPS, DDR1, DGKZ, DIABLO, DICER1, DISC1, DNAJC27, DNMBP, DOCK10, DSE, DYNLT3, EGLN1, EIF2B5, EIF2S2, EIF4E2, EIF6, ELOVL5, ENKD1, ENO1, EOMES, ERBB4, ERC2, EXOC7, EZH2, EZR, FABP1, FABP5, FASN, FBXO33, FBXO43, FCHO2, FFAR2, FGF20, FLI1, FLRT2, FN1, FNTA, FOLR3, FOXF1, FOXI1, FOXO1, FOXS1, FPR2, FUT7, FXN, FZD7, G6PC1, GABRP, GDI1, GEMIN7, GGCX, GGT1, GLIS2, GLRX5, GNAI2, GNAI3, GNAT3, GOLGA8A, GORASP1, GP5, GPATCH3, GRAMD1A, GRAMD4, GREM2, GRIK2, GRM6, GSPT2, H2AC14, H3C13, HDAC2, HEXB, HINT1, HLA-B, HLA-C, HLA-DQA2, HLA-G, HLX, HNRNPD, HOXD4, HPRT1, HSPA1B, HSPB1, HSPG2, HTR6, HUS1, IBTK, IDH1, IFNA13, IFNA8, IFT52, IGFBP4, IHH, IL13, IL17A, IL1RAP, IL2, IL2RA, IMPACT, IMPDH1, INSR, IQANK1, IRS1, ISG15, ISLR2, ITGA11, ITGAV, ITGB1, ITGB1BP1, ITGB2, JUNB, KANK1, KAT2A, KCNK5, KCNK6, KCNMA1, KCNS1, KDM6B, KHDC1, KIF23, KIF24, KLHL27, KRAS, KRT32, LACRT, LATS1, LATS2, LCP1, LEF1, LOX, LRP2, LRP4, LRP5, LRRC52, LY96, MACF1, MAGEA4, MAML3, MAPK8IP2, MAPT, MDM2, ME1, MECOM, MEIKIN, MEPCE, MFHAS1, MGAT1, MKKS, MLST8, MOB1B, MORF4L2, MRPL51, MRPS2, MSR1, MTBP, MTMR14, MYADM, MYF5, MYH10, MYL2, NDEL1, NDUFA13, NDUFA6, NDUFAB1, NFATC2, NFATC4, NFE2L2, NGFR, NHEJ1, NKX2-1, NPNT, NPSR1, NPY, NRG1, NSMCE2, NSMF, NTRK1, NUGGC, ONECUT1, OR10G3, OR10K1, OR13G1, OR2T11, OR4A5, OR4F5, OR51B4, OR8U8, ORAI2, OVOL2, P2RY4, PAFAH1B1, PARD3, PASK, PAX5, PCDHGA5, PCGF2, PCSK9, PDGFA, PDXP, PDZD7, PFKFB1, PHRF1, PIGC, PIK3R1, PIM1, PINK1, PIP5K1A, PKP4, PLK1, PLSCR3, PLXNA3, POLE, POLR2G, POLR2K, POM121L2, POU3F3, POU4F1, PPP1R9B, PPP2R1A, PPY, PRDX2, PRKAA2, PRKAG3, PRKCZ, PRKD2, PRPF6, PSD, PSD2, PSEN1, PSMA5, PSME4, PTCH1, PTN, PTPRA, PTPRN, PUF60, PXN, RAB15, RAB17, RAB29, RAB4B, RAB8A, RAD51B, RAD54L, RADX, RALB, RAP1GDS1, RARA, RASD2, RBL1, RCOR2, RET, RFPL4A, RGPD1, RGS4, RHBDL1, RHOBTB1, RICTOR, RIMS1, RIN2, RNF111, RNF126, RNPEPL1, ROR1, RORA, RPA3, RPL10, RPL24, RPL36AL, RPS2, RPS6KA2, RPS6KB1, RRAGD, RRP1, RRP8, S100A14, S100A8, SEC24D, SEMA3G, SEMA4G, SEMA7A, SERPINC1, SERPINE2, SETD3, SETMAR, SETX, SFXN1, SHANK3, SHTN1, SIRT1, SIRT7, SIX1, SIX4, SLBP, SLC12A5, SLC15A3, SLC25A47, SLC2A1, SLC33A1, SLC39A13, SLC5A6, SLC9A1, SMARCA4, SMARCB1, SNX4, SOCS1, SOD1, SORCS3, SOX4, SOX7, SPATA13, SPDYE6, SPNS1, SPTBN2, SREBF1, SSH2, STAU2, STX19, STXBP2, SUFU, SULF2, SUMO1, SUZ12, SYT15, SYTL3, TAB2, TACR1, TADA2B, TAF5L, TBC1D24, TBCK, TELO2, TFDP2, TFR2, TGFB1, THEMIS, TIMP1, TMEM225, TMOD2, TNF, TNFRSF11A, TNFRSF12A, TOPAZ1, TPGS1, TRAF5, TRIAP1, TRIM25, TRIM36, TRIM63, TRPT1, TSPO, UBA1, UBAC2, UBASH3B, UBE2B, UBE2N, UCKL1, UPF1, USH2A, VASP, VN1R3, VPS39, VPS4A, VSIG2, WASHC5, WDR43, WNK3, WNT1, WTAP, XBP1, XCL1, XPO1, YTHDF2, ZBTB35, ZBTB7B, ZDHHC7, ZFP36L1, ZFYVE1, ZNF549, ZNF609, ZNF707, ZP3

Column: mmc5.xlsx-h_all_v2022_1_Hs_symbols-Unnamed_404
Genes (474): ABCA4, ABCC6, ACSL1, ACTB, ACTG1, ACTN3, ADAM20, ADAM9, ADAMTSL3, ADGRG1, AKAP6, AMOT, ANGPT4, ANXA11, ANXA5, APOA1, APOB, APOE, ARCN1, ARG2, ARHGAP35, ARHGEF11, ARHGEF2, ARHGEF5, ARID1A, ARK2C, ARL6, ASB2, ASTN1, ATG3, ATP1A1, ATP23, ATP5F1D, ATP6V0D2, ATP6V1F, ATP8B2, AXIN2, AXL, B2M, BBS2, BBS4, BCL6B, BGLAP, BUB1B, BZW2, C15orf62, C3orf62, C5AR1, CALCOCO1, CAMK1, CAMK2B, CAMK2N1, CARD10, CASP14, CASP6, CAT, CATSPER4, CCDC136, CCDC61, CCDC88A, CCN6, CCNA1, CCNA2, CD101, CD40, CD80, CDC26, CDC42EP4, CDC6, CDK16, CEMIP2, CEP83, CERS2, CHST12, CHST2, CHTF18, CLCA4, CLDN2, CLEC16A, CLIP3, COL25A1, COL28A1, COQ4, CST7, CTR9, CUL3, CXCR2, CXCR4, CYFIP1, DDRGK1, DEFB114, DENND2A, DENND4C, DGKE, DNAJB12, DUSP26, DYNAP, DYNC1LI1, DYNLL1, EGLN1, EP300, EPB41L5, ERCC2, EVI2B, F2, FAIM2, FAT1, FCGR2B, FGF18, FGF21, FKBP10, FLNA, FLNB, FLRT1, FLT1, FMO2, FNTA, FOS, FOXD4L3, FOXF2, FOXL1, FOXN1, FOXO1, FPR3, FRMD8, FSIP2, FUNDC2, FXR2, FYN, FZD5, GABRR1, GALR1, GARNL3, GDNF, GEMIN6, GHITM, GHRHR, GNAI3, GNAL, GNPAT, GP2, GP9, GPAM, GPHRA, GPKOW, GPRC5B, GREM1, GRHL2, GRIK3, GRIPAP1, GRM7, H2BC3, HAO1, HAUS6, HAUS7, HCFC1, HDAC9, HDGF, HECW1, HEG1, HLA-C, HLA-DQB1, HMGB1, HMOX1, HNRNPH3, HNRNPU, HOXD8, HPS4, HRC, HRH1, HSP90AA1, HSPA2, HYAL1, ICMT, IFNA10, IFNA14, IFNE, IFNL2, IFT52, IFT70A, IGBP1, IGFBP3, IGFBP5, IGL, IKBKE, IL13RA2, IL18, IL1B, IL23A, IL2RG, IL36RN, IL4, IL5, ILDR2, IMPDH2, INHBA, INPP5J, INSRR, IQGAP3, ITGB1, ITGB1BP1, ITGB3, ITIH5, ITM2B, KAT6B, KCNMB1, KCNS2, KCNS3, KDM2A, KIF3B, KLF4, KLHL3, KRAS, KRT33A, LACTB2, LCK, LDLRAP1, LEP, LHX9, LILRA4, LNX1, LOC100533997, LOXL1, LRP6, LTBP2, LUM, LYN, MAGT1, MAS1, MC4R, MDM2, MDN1, MEF2C, MEFV, METTL3, MFSD2A, MGAM, MIA3, MIPEP, MLH1, MMGT1, MNX1, MRPL30, MRPL47, MSGN1, MSN, MYH11, MYL3, MYLK3, MYO1G, MYOCD, NCOA3, NCOR1, NDRG3, NDST1, NDUFA7, NECAP2, NELFB, NEURL1B, NGF, NKX3-1, NLGN4X, NOMO1, NOS3, NOTCH2, NPNT, NTRK1, NTSR2, NUDT8, NUMA1, NYNRIN, ONECUT2, OPN3, OR10G2, OR4A16, OR51B2, OR5D14, OR5L1, OR6Y1, OR8U9, P2RY6, PALS1, PAX6, PBRM1, PCBP4, PCDH15, PCDHGA4, PCK1, PDE4A, PDGFB, PDGFC, PDSS1, PEX16, PF4, PFKFB2, PFN3, PHF8, PIGF, PIGX, PIK3CD, PIK3CG, PLA2G2E, PLA2G3, PLA2G6, PLCG2, PLXNA3, PLXNA4, PLXNB3, PLXND1, POLE2, POLK, POLR2I, POMT2, POU2F1, POU3F2, POU6F1, PPCDC, PPFIA1, PPFIA3, PPP1R12A, PPP1R15B, PPP1R1B, PPRC1, PRAMEF9, PRDM13, PRKAA1, PRKAB1, PRKD2, PRKRA, PRNP, PRPH, PSME3, PTH, PTK2, PTK2B, PTPRC, PTPRN2, PUM2, RAC1, RAD51D, RANBP2, RARB, RASA1, RASL12, RASSF2, RBM4B, RET, RGN, RGS2, RHO, RHOA, RIGI, RLIM, RNASE9, RNF103, ROR2, RORC, RPL7, RPS12, RPS6KA3, RPS7, RRP1B, RTF2, RYK, SCAF8, SCIN, SCN3B, SCNM1, SDC4, SDCBP, SEC11C, SEC13, SERP1, SERPINB6, SF3B5, SFPQ, SFRP2, SH2B2, SIPA1L1, SIRT1, SKI, SLC17A8, SLC24A5, SLC25A5, SLC4A1, SLC4A4, SMC1B, SMDT1, SMG9, SNAPIN, SNRNP200, SNX4, SOD2, SOS1, SPI1, SRC, SRF, SS18L2, SSBP1, SSPN, SSTR5, STAT1, STC2, STK11, STK33, STOML2, STXBP3, SWAP70, SYT15, SYTL4, TASOR, TBC1D10C, TBX1, TDP2, TEK, TFRC, TGFB2, THOC5, THRB, TIGAR, TIMP2, TLR9, TMSB15B, TNF, TP53, TRAF6, TRIM29, TRIM39, TRIM59, TRIR, TRPC5, TRPV4, TSPY2, TUBA1A, TUBB, TUFM, TXN2, TYRO3, UBAP2L, UBC, UCN, UFD1, UGT1A10, URAD, USP37, UVRAG, VAMP2, VAMP7, VASP, VCL, VN1R4, VPS8, WAS, WASF1, WASHC5, WDR19, WFS1, WNK2, WNT7A, WNT9B, WRAP53, YES1, YTHDF3, ZBTB16, ZC3H12A, ZC3H8, ZFHX3, ZNF143, ZNF211, ZNF224, ZNF541, ZNF683, ZNF740, ZP4
